Paper: PMC3782367
Source: Rummagene, which extracts columns of genes from supplementary tables. Genes are given as human symbols even where the study used another organism, and not in the table's order.

Column: mv-v19-1985.nxml--PERK
Caption: transcription factor 6 (ATF6) [12] proteins and initiates the three associated UPR signaling pathways (**Table 1**)  List of UPR markersIRE1ATF6GRP78 or BipeIF2αATF4CHOPGADD34XBP1P58IPK
Genes (7): XBP1, PPP1R15A, ATF6, DNAJC3, DDIT3, ERN1, ATF4
